Paper: PMC8736313
Source: Rummagene, which extracts columns of genes from supplementary tables. Genes are given as human symbols even where the study used another organism, and not in the table's order.

Column: 521_2021_Article_6728.nxml--Criteria; 521_2021_Article_6728.nxml--Unnamed_0
Caption: new weight values of criteria derived as per 40 scenarios are given in Table **18**  New weight scenarios achieved with 1% reduction of w1Sc1C1C2C3C4C5C6C7C8
Genes (6): C2, C3, C4A, C5, C6, C7
